Paper: PMC11922831 (part 1 of 9)
Source: Rummagene, which extracts columns of genes from supplementary tables. Genes are given as human symbols even where the study used another organism, and not in the table's order.

Column: Table2.xlsx-Table_2_-_Fibroblasts_DEGs-Unnamed_6
Genes (1268): BABAM2, CBLB, NAMPT, MLLT10, LRP6, JAM2, NR3C2, PI4K2A, RPS14, ITCH, OMD, WDR70, MYL9, ZCCHC7, PDE10A, SERPINE2, CLASP2, DENND1A, FGL2, NFKB1, DYM, RAD51B, ATP2C1, PTMA, VPS13B, OSMR, STK3, EXT1, VEGFD, TCF12, UGCG, EEF1A1, RPL15, PI16, VPS54, LAMA4, CPEB2, USP25, SORCS2, LRIG1, GLS, PTGDS, DIP2B, ATXN1, JMJD1C, NCOA1, USP32, CADM2, BCL2, TGFB2, ARID4B, ITPR2, EPB41L2, PIAS2, MICU2, ATRNL1, RPL27A, DBN1, LTBP1, REV3L, ROR1, VCAN, RPL34, LAMB1, PAXX, ZNF644, UBE3C, SCFD2, RPSA, RPL11, RNGTT, SCGB1A1, SMG6, R3HDM2, IGF2, ELP4, PHEX, ME1, RPL23, ARF4, CALR, KATNAL1, TMCC1, STRN3, PTPN6, FHL1, GPC6, LRPAP1, COL5A2, RALGAPA1, VCAM1, CD248, SPAG16, KANK3, KIF16B, ARHGAP28, MGST3, LCLAT1, POT1, MAN1A1, TNRC6C, AQP1, BAZ2B, PARK7, LIMCH1, CNTLN, ITM2B, UNC5C, RPL19, NRP1, PMP22, PCSK5, KIF5B, ITPR1, SLC25A6, SELENOF, FMNL2, SCAPER, MAGI3, CHCHD10, PIR, ATXN2, DCLK1, FOCAD, LAMB2, SOS1, FYN, HEG1, DYRK1B, SPARCL1, ANXA2, PTPN13, PRKAG2, SNED1, RERE, MTUS1, PAN3, UACA, KANSL1, FBXW11, MBNL1, FAM13C, CDON, FOXP1, KANSL1L, GNAQ, BLTP1, TMEM47, SLC20A1, DENND2A, CACNB2, RPS27A, PRDX4, RASA1, PHC3, ADAMTSL3, MARCHF6, ASXL1, GADD45B, TIMP2, FTO, RBM6, DLG2, CHL1, GUCY1A2, DNAJB1, DLG1, MAML3, AKT3, SRI, PTCH1, CLTA, SMURF1, GPHN, LARP6, TUT4, PEBP1, COL21A1, SEPTIN4, SFTPC, C1QTNF7, STMN3, IRF1, CD79A, GLUL, HUWE1, THADA, UBR5, TCF4, SDC2, SLC16A7, FCGRT, MAMDC2, SLC30A7, VPS13A, TSHZ2, ACTB, COL3A1, SLC9A9, ATRX, WDR7, PPP1R12B, CACHD1, NT5DC2, GABRE, CRYBG3, MAGI1, SERPINF1, MCC, HNRNPH1, SCP2, KLF6, ASAP2, BTG2, LRCH1, MKLN1, SIK3, ZFAND5, ANXA1, AKAP9, FBXO11, ABCC9, HSD17B10, FOS, PTPRD, TSPAN5, HIF1A, MAML2, LHFPL6, RARRES1, HYCC1, COL15A1, NFAT5, S100A1, CHD2, OXR1, RAPGEF5, C1S, PHF3, PICALM, GAS6, PPFIBP1, BACE2, RPL24, ARHGAP29, EFEMP1, STAG2, PPP1R12A, IL6ST, IGFBP4, CCK, RFTN2, BCAS3, ASAP1, LIFR, ITGA9, TTC28, PHACTR1, CHD6, DENND5A, PBX3, MLLT3, LDB2, SLC4A4, EBF1, ZNF608, CEP192, NOTCH2, ITGB1, POSTN, RAVER2, PDGFD, LRRK1, PALLD, KIAA1328, PCF11, AOPEP, PRDX6, GLT8D2, APBB2, TNKS, PIP4K2A, ADAMTS17, SMOC2, SAA1, CPLANE1, PHF14, GIGYF2, DHDDS, CHN1, DYNC2H1, P4HA1, SVEP1, SLC10A7, SPRYD7, PMEPA1, NBL1, KDELR3, COL6A3, FNIP1, USP3, PCCA, MED27, DIS3L2, PLTP, HERC4, STAT3, PLA2G7, SOD2, MRPS18A, RPL21, NEO1, SH3RF1, MAPK13, TF, PTBP2, NBEAL1, FMN1, MED13L, PHKA1, RPS28, BTBD9, FOXP2, FAM114A1, ZNF148, ZFP36, NUCB2, RNLS, TMTC1, PRDM6, RPS21, TUBA1B, WNK3, FRMD4B, NHSL2, NIPBL, ST7L, GYG1, AP1S2, EGR1, NF1, MBP, RSPO2, PDZRN3, SMS, STXBP4, BBS9, PKN2, ETNK1, COLEC11, ZNF277, ZNF532, SLCO3A1, ATP9B, MACF1, MYOF, CD44, ADA, LARGE1, SCFD1, GLDN, ATF3, SRGAP1, ARHGAP42, LAMA2, ZNF609, TES, NME2, PRKN, CLEC11A, FMN2, MXRA5, RANBP17, FRYL, KITLG, PRICKLE2, SLIT3, ECM1, UGGT2, PDS5B, MRGPRF, SETBP1, ENPP2, NACA, MACROD2, RBFOX2, PPP3CC, MICU1, DDIT4, ATOSA, LMCD1, DGKH, MT-CYB, ARPC1B, FXYD6, ARHGAP6, CTSK, KLF12, PLA2R1, SPRED2, MAPK1, CCNL1, TASP1, COL13A1, HECTD2, RPS13, ATP11B, AFF1, SEMA3C, ZNF385D, STON1, CPNE8, RYR3, FTL, MT-ND2, ADAM9, RPS8, C1orf54, SFRP1, CWF19L2, FGF10, ATXN7, TGFBR2, HECW2, AP3B1, PPIP5K2, NENF, RNF130, COLEC12, CD63, TCEA3, FAT1, ZNF292, PRKG1, PDE4D, PLPP3, EP300, RARB, SPTBN1, AKAP7, CHM, MAN1A2, PLD1, ANGPTL1, TLN1, JUNB, COP1, ARRDC3, EFEMP2, THBS3, GLI3, ATF7IP, LAMC1, LY6E, ZNF407, PLA2G4A, FILIP1L, AFG2A, RPL18, PSME2, MRTFB, SNX3, RPL8, NEDD9, VWA8, STXBP5, SPON1, RBP4, TAP1, OLFML3, NTN1, ZNF521, CDK14, LCOR, AFDN, ETV6, FAM13B, FAU, MYH10, INTS6, NLGN1, METTL24, ERBB4, TNXB, SOD1, APOE, RIT2, PREX2, PARD3, ANKRD28, RPL13A, PRKDC, NAV3, SVIL, PRKCA, PDGFRL, RPL5, WFDC1, NEK1, RPS15, FHOD1, RABAC1, RPL32, RORA, HADH, RB1CC1, JMJD6, ENAH, ARHGAP45, LSP1, SMYD3, AKAP12, JAK2, FARS2, CDIN1, USP34, ANKRD44, SPPL3, BNC2, ABLIM1, CLEC3B, PROS1, SDK1, NSD1, RPL3, PDLIM5, SND1, MAP3K20, PLOD2, ABLIM3, MT-ND3, DDX17, KRT18, SCAF8, SPATA1, RPS5, ELN, EML4, ENTPD1, SNX29, HIPK2, S100A5, PDS5A, COL12A1, CEP120, PDLIM3, RMDN1, RASSF8, NKAIN3, FCHSD2, ADGRG6, QKI, SPG21, SLIT2, RPL9, METRNL, NEXN, FNDC3B, PDE8B, SUGCT, GFRA1, GAREM1, COL1A1, PCDH7, MOB3B, ROCK2, SGCZ, USP47, NAA16, PDE8A, CLIP1, FOXO3, TEAD1, MT-ATP6, HMCN1, QTMAN, CSNK1G3, PLXNA4, PARP8, COMMD10, MAP4, MGST1, DOCK7, ANGPT1, STARD9, SSH2, ABI3BP, SLC25A4, TFPT, DOCK5, AKAP5, KCTD12, CRIP2, CCL19, TPT1, TSTD1, FAM13A, MT-CO2, CCDC34, PCDHGC3, HERC2, HSD11B1, VCL, MYO1D, RPS6, UHRF2, RPS10, CLASP1, CDO1, SYN3, TNIK, FOSL2, ECM2, RPS17, ANXA5, RIMS1, SENP6, MATN2, PRKCE, PLPP1, SMCHD1, KDM4C, GADD45A, CCDC91, ABCA5, ITIH5, PKNOX2, RUFY3, SLC2A3, SH3BGRL3, ANXA4, BCLAF1, PCBD1, ANTXR1, MYCBP2, KRTCAP2, ATP10D, SMURF2, IGFBP7, FKBP7, RPL7, MAGI2, FAF1, VKORC1, TOP2B, FGL1, MICAL3, UBE2H, RBMS1, SEPTIN7, ARHGEF26, CCBE1, MT2A, MAGED2, ZBTB16, HELZ, UBB, ARID1B, NT5E, ACER3, LIMA1, BACH2, PLCL1, USP12, SUPT3H, SUDS3, CUX1, CYBRD1, SAT1, CCND2, RBPMS, TRPS1, KDM2A, EGFR, TGM2, FAT3, EPHX1, PIAS1, TNFRSF19, DPYD, GRN, BICC1, SETD2, RPL12, CCL7, ANK2, NTRK2, CTNNA3, RPL35A, RIN2, NCKAP5, CAMKMT, ITGA8, CACNA2D1, SGIP1, POU2F1, TXNIP, ERLEC1, SESTD1, PRG4, C1R, PLEKHG1, SELENOM, MAPKAP1, RAB23, NPC2, STARD13, MUL1, SH3PXD2B, TNRC6B, NKTR, RPS23, RABGAP1L, RPS6KA5, ARL15, GULP1, RORB, HTT, WWTR1, DDR2, ZMYM2, FOSB, BOC, NT5C2, FN1, IL1R1, PHF20L1, MFAP2, BRWD3, FXYD1, COPZ2, SERF2, CNTRL, SLC8A1, TEC, HERC1, MFAP4, MPDZ, MYLK, CAMSAP2, NAALADL2, PHKB, ARHGAP26, MYO9A, NR4A1, SPRED1, CELF2, TRIP12, MAP4K3, SPIDR, TMEM117, CLYBL, RARRES2, BMP5, SYNE1, CCN1, ANKRD17, CHSY3, EPHA3, GADD45G, APOL5, IFI6, TNS1, COL8A1, VPS13D, RANBP9, TPI1, HMBOX1, PTPN12, UBE3A, FMO3, SCN1B, ADIRF, SBF2, WWOX, MOCS2, GHR, TCF7L1, TNFSF10, TRIO, CCN3, CGNL1, NEBL, PPP1R14A, LRMDA, LBH, HSPB8, MAP3K5, OPHN1, PELI2, GRK5, RPS7, TRPM7, COL4A5, MFAP5, ADRA1A, PBX1, MAPK14, FBXL20, LDLRAD4, ABCB7, RIC1, RPL7A, THSD4, BIRC6, GAB2, RPS18, RPL35, ERC1, MT-ND5, MAP1A, AFF3, FAP, ZFPM2, SGCG, EXOC4, PDE5A, TMC6, PSPC1, SEMA3G, PUM2, ARB2A, KLF3, VMP1, NOX4, ARIH1, TET2, CHP1, EIF4EBP3, GAB1, IGFBP6, PPP1R15A, WDFY3, RPRD1A, ROBO1, SKAP2, DCN, NUMB, IFRD1, ARPC2, GALK1, MGP, FCHO2, FKBP11, PSMB9, RPL22L1, RPS3A, ALMS1, PCNX1, NCOA2, PARVA, ZDHHC17, PPA1, B2M, SRSF7, HSPA5, CFI, CA4, NFASC, EXOC6B, F3, PRKD1, JUND, TPPP3, PLEKHM3, SSR4, CDC42BPA, RNF38, NPNT, IFT27, ICAM1, RDH16, EIF4G3, CALD1, PTPRG, ADD3, RPS3, COL6A6, CNN2, FBN1, ITGBL1, MON2, TST, ARHGAP20, COL6A5, VTI1A, MBNL2, ITGA1, PRNP, GOLIM4, SMARCA2, TMEM131, CTSS, PHIP, RECK, CREBBP, LUM, RPL10A, PLXDC2, PIK3R1, TMT1A, SWT1, SCMH1, TGFBR3, CHRDL1, SOX5, CD34, MAP2K4, RPS25, CACNA1C, TIMP1, PCOLCE2, MYO1B, CAMK2D, FKBP5, ACKR3, RNF169, SESN1, UTRN, MAP4K4, RBM33, RHOJ, CSNK1G1, NME1, UBR3, MECOM, RPL28, CRIM1, MCU, HMGB2, LUC7L3, UVRAG, DYRK1A, ZEB2, IGF1, PIBF1, FRMD4A, ANKRD11, VIM, CASK, KDM6A, SULF1, CAV1, DNAJA1, NFKBIZ, DGKI, ARHGAP21, SIPA1L1, CLIC1, SLC44A1, NTN4, CADM1, CYP7B1, FOXF2, DOCK4, BBX, OGN, ACSS3, MYOC, NCKAP1, ASH1L, ARHGEF3, PPP3CA, PLEKHA5, HMGCLL1, RGL1, IL33, AHCTF1, CCDC80, FBXW7, SMAD3, THBS1, CREB5, PSD3, APP, IGF1R, PKP4, SERPING1, PDE3A, DZIP3, NFIA, EFNA5, RAPGEF4, YBX3, HS3ST3A1, ASPN, SCARA5, EPS8, ACAP2, CDKAL1, PDSS2, RAB30, DOCK9, ADGRB3, BHLHE40, NIBAN1, SENP7, MERTK, EPHA7, FBLN1, ERBIN, GPC3, ABCA1, RASA3, MTFMT, CCNY, RBMS3, MVB12B, ADAMTSL1, TIAM1, FMO2, NUPR1, FAT4, DDAH2, STIM1, TBL1XR1, EDA, MTMR3, CDH11, LPP, NEK7, CHD9, NFIB, PTEN, PDE1C, MAP4K5, CDH13, SASH1, TSC22D1, NCALD, PTBP3, VEGFA, GEM, TSPO, EIF1, AUTS2, DPYSL2, TEX14, ZMYM4, MAFB, GRID2, FBXL7, S100A8, ISM1, DST, C6, RNF145, CEP152, KAT6B, ADGRD1, GNA14, TTBK2, RPS27, LAMC3, ZNF280D, PRDX2, SPARC, MATN4, RPS12, TFPI, ELMO1, AFAP1, PPP6R3, EIF3K, ZFHX3, TCF21, MAN1C1, TNKS2, CPED1, ARHGEF12, UBE2E2, KMT2C, PTPRM, MAP2K5, PRRX1, ARID2, RPS11, LGALS3, HSPB1, DISP1, COL1A2, MIPOL1, PID1, AGMO, CEP112, BTRC, STMN2, NFKBIA, OSBPL8, GNG11, RUNX1, RPS15A, TNRC6A, SEMA5A, FAM120B, PDPN, EIF4A1, RABEP1, CARMIL1, ZHX3, ROBO2, DMD, EEF1B2, ACACA, PLCXD3, PHF21A, KMT2E, PIK3C3, RPL13, PIEZO2, CMSS1, RB1, CACNA1D, TCF7L2, PRDM5, TIMP3, PM20D2, WDR86, C7, MT-ND4, AUH, PTK2, CD151, CRIP1, PABPC4, LPAR1, FOXO1, ACVR2A, MCTP2, AGAP1, MT-CO3, TTC19, RPS24, STRA6, PRODH2, RPS26, ITFG1, PARD3B, HIVEP1, PI3, GLG1, HGF, ATP2B1, CABLES1, NBEA, RPS4X, MEIS2, LIPG, STK4, CDK6, CC2D2A, SNTB2, EHBP1, WNK1, FER, RPGR, UBE4B, JAZF1, ARHGAP24, LRBA, CLTB, HSP90B1, DPT, BMP2K, ABL1, AKAP13, THRB, N4BP2, TBC1D5, CTSC, TLK1, UST, KAT6A, PPM1B, PLCE1, ETV1, EMID1, KCNT2, FNDC3A, PEG3, CXCL12, COL14A1, BPTF, BMPR2, MEF2A, KLF4, HAS2, EEF1D, PDIA4, UBE2R2, SPECC1L, TMEM135, TRABD2B, ATF4, MOXD1, ZBTB20, ADAMTS2, ARHGAP12, PCOLCE, VGLL3, RBM26, MEIS1, KCTD16, LYST, ARHGAP10, PALM2AKAP2, DES, PGF, NPM1, TTC3, CRPPA, XYLT1, RFX7, MED13, CDK13, SAMD4A, ZEB1, SGCD, EXOC2, ID3, KIF26B, MGLL, SCPEP1, RPS6KC1, FOXJ3, TSC22D2, RAPGEF2, GSK3B, ELOB, DLC1, GSN, GLI2, CDC42BPB, TBC1D12, STAG1, WWC2, TPM2, PGM5, ACBD6, CSTB, SEC24D, RCAN2, CPE, RFTN1, WASF3, CBFA2T2, SNTB1, DOCK1, PDLIM2, RACK1, EEIG2, SMC5, FBXL17, CTNNA1, PDZD2, GMDS, TACC1, THY1, TXNDC17, DIAPH2, SSBP2, COL23A1, ME3, TBCK, VEGFC, NCOA3, ZFAND3, NAV1

Column: Table2.xlsx-Alveolar_fibroblasts-List_of_differentially_expressed_genes_between_alveolar_fibroblasts_CL1_and_all_other_fibroblasts_CL2_generated_using_DESeq2
Genes (234): KRT18, CCDC180, SCML2, SLC1A3, TLE2, TBX2, GMNN, MOB2, FHL1, DACH1, ARHGEF4, GRK5, NPC1, GATA5, JAKMIP2, IFT27, ERBB4, RIBC1, COLGALT2, TNS1, HADH, SLC26A4, EMID1, ETV1, PPM1L, CAMK2A, NEK10, CACNA1D, TST, DRAP1, CCDC126, ARHGAP6, ADARB1, EGFR, TLN1, FMO3, SHROOM3, AMIGO2, DES, SLC40A1, MYO1B, DCLRE1C, GFRA1, TBX5, MME, AP1S2, RIMS1, AGAP1, FHOD1, AVEN, MAPK1, CACNB2, HSPB2, TNFRSF19, MGST1, ADAMTS17, TCF21, SPTB, EPB41L4A, NKAIN3, DGKH, PIP4P2, CIB4, RGR, ALCAM, ADH4, PEAK1, EPHX1, ARHGAP24, SRGAP1, WNT2, VAV2, REM1, KCNK3, MACROD2, PARP8, RAP1A, ATP2C1, SLIT2, MYH11, TRPC5, VCL, MTFMT, PKIG, FOXF2, RHOBTB1, CD151, ZNF250, LPCAT2, GPC3, TSPAN5, STOX1, PIR, VEGFD, CAV3, CCDC107, ANGPT1, GPRC5D, SGCG, CRYGN, MPP7, MAML3, PLXNA2, WDR86, TSLP, RNF144B, S1PR3, PLPPR3, GNAI1, ADRA1A, FBXO17, SNCAIP, PLTP, FRZB, NMNAT2, RSPO2, RBPMS, MYO10, HIVEP3, DGKB, AFF3, ASPN, DACT3, SORT1, EMB, ESR2, ID1, GJA5, STK32B, ZYX, S1PR1, AKAP5, G0S2, F2RL2, CHD7, TTC38, SPECC1L, CDO1, EPCAM, APMAP, TIPE3, TNIK, COL13A1, DDAH1, NPNT, CADM2, ADAMTS8, GYG1, FN1, LMCD1, SPG21, MACF1, CD164L2, FAT3, LIMCH1, STON1, NEBL, POT1, PRIMA1, NMT2, CAMK1G, CASS4, PRKD2, FILIP1, SORL1, TMEM106B, PDCL3, CXADR, TGM2, MUL1, BCAP29, SRPX2, ENPEP, CPEB4, MTARC1, CCDC160, HSD17B13, NHLRC2, UBAP1L, TPCN1, DPP4, NAA16, VGLL3, HSD11B1, STRIT1, MBP, KANK4, SLC24A3, BLVRB, PPP1R14A, SLC25A4, FAM43A, KCTD1, MYH2, ODAD4, CAVIN4, PPIP5K2, ELMO1, APP, DST, SORD, HSD17B10, LRRN3, NR2C2, PLEKHA6, CCDC68, FGF1, CACNA1S, WASF1, TPD52L1, RDH16, UBL3, EDN1, YIF1B, LRP4, CYYR1, VIPR2, MYLK, CD99L2, MYH10, DRAM2, MAGI1, PPM1B, MAP3K20, JUP, CHL1, POLR1G, BMP6, STAT4, INPP4B, TF, TMEM150A, AHCY, ZNF462

Column: Table2.xlsx-STMN2_alveolar_fibroblasts-List_of_differentially_expressed_genes_between_STMN2_alveolar_fibroblasts_CL1_and_other_alveolar_fibroblasts_CL2_generated_using_DESeq2
Genes (76): CRTAC1, CDON, CCL19, JAK2, CXCL12, FAS, CPNE8, ADRA2A, CYP1B1, ENTPD1, CCL8, CLSTN3, GRIA1, DKK2, ZNF385D, NOL4, PLEKHG1, IL1R2, ST8SIA1, GLDN, SPHK1, CGNL1, GEM, MSC, ZMAT4, NLGN1, CFI, RUNX1, UGCG, LSP1, PGF, LGI2, IGDCC4, FGF18, NRXN3, SUSD1, PTPRT, KIAA1755, TFAP2C, C1S, ALDH1A3, SLC10A6, FAM178B, HAS2, PPA1, ROR1, TNFAIP3, COL5A3, KIF5C, COL6A6, C1R, PDE8B, SCEL, CCL7, AQP1, DCLK1, GPX3, PCDH9, NFKBIA, ARPC1B, GAREM1, EPHA5, MID1, IL1R1, STMN2, IFI6, LAMA2, SHISAL1, SYN2, IL33, ID1, VCAM1, IL6, ADAMDEC1, SLCO3A1, FGL2

Column: Table2.xlsx-CCL19_adventitial_fibroblasts-List_of_differentially_expressed_genes_between_CCL19_adventitial_fibroblasts_CL1_and_all_other_fibroblasts_CL2_generated_using_DESeq2
Genes (275): NSG1, CDON, RIPK2, FKBP10, TIMP1, KCNA1, VWA5A, TEK, TWF2, APOC1, TMC6, NFKBIB, EFNA5, IRF3, TMEM176B, SLC25A6, RPS15, PLEKHG1, NFKB2, SLCO2B1, COTL1, FBLN1, PFN1, NOL4, RGS16, SAA1, FNDC3A, IGDCC4, NOP10, CDA, BMP7, PLAAT4, IL13RA2, PSME2, CLSTN3, ACACB, EIF4A1, RAB20, RGS19, FCGRT, CPNE8, FSCN1, CTHRC1, GLDN, CYP1B1, CFI, STMN2, MSN, VCF1, ID1, HRH2, STK38L, APLNR, CXCR4, PRRX1, CTSC, TNFAIP3, RTN1, SHISAL1, IL1R1, RUNX1, CDC42EP3, PLSCR1, GARS1, SOD2, CYP4F22, PDLIM4, ADRA2A, FLT3LG, ACSL5, PEBP4, TAP1, FAP, ZFP36, KCNN4, UGCG, S100A5, DDX21, FKBP11, RARRES2, ENO2, OSMR, ADAMTS4, PRMT1, NFKBIA, SMOC2, MSC, TNNT1, IMPDH2, MARCHF3, CD9, MATN4, UBE2L6, C1R, DEPDC1B, ADD3, IGFBP7, SERPINE2, SPHK1, F3, PTX3, SFRP4, CXCL14, BAMBI, RHOU, POSTN, CD63, EPHA5, TUBA1B, NME2, CD47, LAMA3, ZFHX2, RACK1, COL15A1, AVIL, CXCL12, CLDN1, GPR153, SLIRP, HAS2, SULF1, ARPC1B, RSPO3, PRDX2, CARD19, TFPI2, ADAMDEC1, SELENOM, RARRES1, TIAM2, CX3CL1, CNTNAP1, NAMPT, COL24A1, ETHE1, ADAM12, RND1, RAB13, CD79A, IL18BP, NAALADL2, TSPAN2, CCL7, PTGS2, JAM2, ST6GALNAC5, SMPDL3A, AHR, FARP1, MAP2K1, PSMB9, TEC, ARL4C, CD80, ADCY4, BCAT1, CDH23, SRGN, NR4A2, DCLK1, STEAP4, IER5L, RAB11A, CLIC1, B2M, RPSA, RPS5, SH2B2, B4GALT5, TIPARP, ELK3, EDIL3, C1orf54, ADM5, CHRD, IL1R2, CXCL16, SLC25A5, ACVRL1, LYSMD2, PDIA4, PPA1, KIAA1755, ALAS1, TNFRSF12A, FZD2, CLMN, ATOX1, PSMB10, CCL19, CD40, PLCXD2, CLIC2, NELL2, CD44, MICAL2, FOSL1, RELB, FAS, PRDX4, PGF, GADD45A, AFAP1L2, C1S, SLCO3A1, CHST11, MXRA5, NIFK, GBP1, TNFSF13B, PRPS2, IL6, RPL3, GPATCH4, KIAA1217, COL5A3, IGF1, HDAC9, PDGFRL, C1QTNF6, ABCC4, NRXN3, SDF2L1, CYP2J2, TENM4, CEMIP, COL1A1, CKAP4, STMN3, RELN, RAB3IL1, THY1, ABTB2, PDPN, LIMK2, RPL22L1, JAK2, ADM2, PDLIM3, METTL1, CLU, VASH2, DOCK3, NAV1, PDE4B, ACYP1, ARAP2, VCAM1, LSP1, CSTB, ATP8B1, RASA3, IL34, ZNF804B, FAM178B, TRIM16, OSBPL10, CPT1C, NID2, IL7R, RAI14, BMAL2, MMD, ZNF521, KALRN, GRIA1, SHB, VDR, KDM6B, P2RX2, GAP43, BIRC3, SYN2, AGPAT2

Column: Table2.xlsx-CCN3_adventitial_fibroblasts-List_of_differentially_expressed_genes_between_CCN3_adventitial_fibroblasts_CL1_and_all_other_fibroblasts_CL2_generated_using_DESeq2
Genes (517): FAP, GABRE, RASGEF1B, LUZP2, MCUB, NSG1, MT-ND5, LMO3, PFKP, MATN4, UCP2, SLC45A1, DPEP2, MEDAG, TNXB, ALOX15, DDAH2, COL8A1, SCN1B, ADAMTS19, NID2, PCBD1, PCOLCE2, HTRA3, ACVRL1, BST1, BMP3, GEM, STN1, CCND2, SCG3, CSMD3, GALNT12, ARFGEF3, BACE2, SCPEP1, GPR153, SCG5, FGL2, RANGRF, ME1, DPP10, TBC1D8B, SOD3, ALDH1A1, SYNE1, FUT8, LIPC, COMP, STK4, SEMA6A, GASK1A, LY6E, RAB11FIP5, AHR, OSR1, BCAT1, FGF9, WNT11, FLRT3, ITGBL1, CAMK1, KBTBD12, FGD4, NAV1, GPHA2, QSOX1, XG, RARA, MT-CYB, AK1, IGFBP6, CD55, JAM2, SNTB2, NCAM1, PPM1H, RNF145, TTC19, RECK, STEAP2, FAM107A, EPHB3, ARRB1, PRRX1, MBOAT1, LUM, SPRYD3, CNRIP1, PDE8A, KCP, MN1, MOCS2, UCHL1, ZNF521, FOXS1, PI3, CHRDL1, CCDC102B, RBP4, AGPAT2, ARHGEF5, CREB5, EYA2, ENTPD1, ITGA5, PPA1, MAN2A1, ANXA2, GABRA3, PTHLH, EXOSC7, FAM13C, PAK3, BMAL2, PRNP, OCIAD2, NT5E, ARPC1B, FCGRT, PCSK1N, MATN2, PTGFRN, COL4A4, KCNQ5, PID1, SPTLC3, TRPM3, OXT, MID2, KCNT2, PDE10A, CXCL12, EBF2, TCEA3, OMD, BAIAP2, PNMT, ST8SIA1, GRIK2, IMPACT, SYN2, NTRK2, EFEMP1, NR1H3, EPHB2, NNMT, TENM3, PROS1, KAZALD1, NYX, OTOGL, SEMA3C, MTA3, SLC16A9, NR4A2, ADAMTS5, DAAM2, SYT16, SULF2, KIRREL3, STK38, APOL5, CD80, RRAGD, HSPB8, FNBP1, EYA4, SELENOM, ATP10D, TLE1, PMP22, NCAM2, TMEM255A, NAGA, PDE8B, POGLUT3, FAIM2, CALHM5, PDLIM4, PMVK, IL33, DCN, DAGLA, PLA2G7, HSPA12B, VKORC1, LRCH2, DOK1, S100A5, SOSTDC1, ADGRD1, ATP6V0A4, FBLN1, PLEKHG1, TEC, KANK1, MVB12A, TRANK1, PRKN, PRSS35, ADA, CLEC11A, FAM117B, ACKR4, SDC2, PDLIM1, CDC42BPB, NKAIN2, METRNL, VAV3, TRNT1, NRXN2, LAMA2, EFCAB14, ADAMTSL1, FZD7, GPSM2, DOCK5, STMN3, CYTH3, ZNF423, NLGN1, ENC1, ST3GAL1, THRB, SPARCL1, ADAM22, LYSMD2, COL5A3, KCNQ2, FMN2, F3, FBP1, PCDH7, LAYN, RBP1, ATP8B2, RTN1, CPXM2, GSN, KHDRBS3, ATP8A1, CFAP299, ADGRG2, DMXL2, RSPO3, PTGDR, SLC9C2, HAPLN3, ARSK, GALNT18, CRYM, DYNC1I1, HTR7, TNFSF10, PRODH2, MMP28, MAN1A1, ADD3, SCLY, NT5DC2, PPP2R2B, KLF5, NEDD4, CCDC136, PTPRQ, C1orf54, TRIM16, KIAA1755, BICC1, NR4A3, DOCK9, SRI, LDB2, LGI4, WARS1, CCN3, PALMD, ATP6AP2, GPR39, SMOC2, CLTB, STXBP6, CNTN4, CA2, PODN, TNNC1, FAM184A, NRXN3, SNUPN, SORBS1, ZNF385A, TGFB3, RALGPS2, GALNT5, JPT1, CARD19, HIF1A, ACKR3, CRB1, GRIA3, PRLR, ZFHX4, CCN4, AQP1, CERS4, SLC44A1, HTRA1, CLIC5, C1R, GALNT10, TVP23A, ID1, LGALS3, RASSF10, COLEC11, QPCT, FZD4, TACC2, KIAA1671, TENT5A, SERPINB8, CHMP4B, MFAP5, VLDLR, AADAC, THBS3, RHOU, GASK1B, FAXC, CCDC33, TRPV4, PEBP4, CLIC3, TMOD4, SIX1, GREM2, ZNF593, KERA, CDA, SCARA5, EEIG2, IGF2, TMEM213, CPNE8, CISD2, SCP2, PTX3, PGK1, NECTIN3, SH3GL2, GPNMB, PCDH18, ANXA7, FBLN2, RXRG, MOSPD2, THSD4, ATP8B1, CD9, STARD10, CPE, LSP1, ATP9A, NENF, SMCHD1, GPC6, IL5RA, EFNA5, ADAM15, SBSPON, RADX, CLIP4, RIMS3, PRDX4, NAV3, CD34, MGP, PDLIM3, DNASE2, PLA2G6, PRDX6, MMP16, NTRK3, TNFSF15, ANGPTL1, MTMR7, PRPH, DEPTOR, NGF, SLCO3A1, ADGRB3, HSD3B7, MARCHF2, FZD2, SMS, KLF4, ZFPM2, PDE7B, MSC, CCDC34, CD200, NPC2, DKK3, PDGFRL, NECTIN1, IGFBP7, CTSS, PDGFA, EPHA3, PRDM8, ANXA4, PERP, SPP1, ANO5, KCTD9, ACKR2, CAMK1D, MORC4, CDH13, LOXL3, CLEC3B, CGNL1, ST3GAL5, CTSK, IGF1, LRRC4B, MEIS3, CDK15, CFAP36, CCDC85A, IGFBP3, SVIL, KLF12, RGN, SUCNR1, LGI1, PDE5A, IL17RD, MRGPRF, IER5L, MYOF, KCNIP1, C1S, MICAL2, CRISPLD2, PI16, THSD1, RAB23, SVIP, DPYS, DOCK11, MAPK13, WNT10B, CALML4, SNX3, KCNB2, PLAU, DIPK1A, SEPTIN8, KLK4, IFI6, ABLIM2, KLF3, ANK2, NIBAN1, HDAC7, IGF2R, RASSF5, TIMP2, PPP2R5A, COL14A1, GALNT13, FAM78B, GAS6, EBF1, NET1, ECRG4, CKS1B, CDON, HYAL1, CD74, SESTD1, SCRN3, TMEFF2, ITGB3, ENPP6, GALR1, RARRES1, TFPI, SAMD12, ECM1, PLA2R1, MAP1A, IL1RAPL1, ST7, GLDN, TSTD1, ENO2, CHST9, PLD1, HEG1, LRRC17, CD248, PHYHD1, AEBP1, ITGA2, TNNI3, BOC, THY1, CLIC1, OTOS, TPST1, NHSL1, ADGRL3, RIT2

Column: Table2.xlsx-COL23A1_adventitial_fibroblasts-List_of_differentially_expressed_genes_between_COL23A1_adventitial_fibroblasts_CL1_and_all_other_fibroblasts_CL2_generated_using_DESeq2
Genes (308): NTRK2, TNFSF18, NBL1, ITGB3, FREM1, OSBPL10, MRPS18A, SLC20A1, ECE1, PCOLCE2, DIPK1A, NRXN3, SLCO3A1, ANGPTL1, METRNL, AIF1L, TTC19, ZCCHC14, ICAM1, CCND2, ST8SIA1, BMP5, ID1, KCNN3, CXCL14, MAFB, TACC2, FGL2, CD80, VCF1, FAIM2, GLI1, OLFM1, ENTPD1, IRAK3, KCNQ5, RUNX1, LY6H, PDE1A, PLEKHG2, PRDX6, RCN2, STRA6, NR2F1, PI16, PHYHD1, TAGLN3, KIAA1217, MOV10L1, HSPG2, FAM107B, HS3ST3A1, MN1, CEP152, NOVA1, RYR2, COL4A6, TPBG, AGPAT2, USP54, CTPS1, PLCL2, ACKR3, COL5A3, ESM1, FXYD6, TFAP2C, PBX3, APCDD1, C1S, C1R, VLDLR, F13A1, FRMPD4, NECTIN1, IGFBP7, DDAH2, HAS2, PLXDC1, GALNT12, NSG1, MYOF, CHN2, RECK, EYA1, RIMBP2, LMNTD1, COL15A1, COL4A5, GRIA1, PLCL1, GAS6, HTRA3, TNXB, HOXC4, CLDN1, IGSF3, SPARCL1, KCNMA1, FGF18, LAMA2, PLD1, SFRP1, CD248, WNT9A, FBN2, NIPAL2, FBLN1, FMN2, MRAS, NDP, PTGIS, PRPS2, SLC22A3, VCAN, SLC9A9, IGFBP6, EBF1, RAMP1, TCF4, STK39, KIAA1755, ZNF385D, CDH5, BACE2, RASSF10, CD9, PHEX, SVIL, KCNB1, PLEKHG1, PTCH1, RHOJ, SPTLC3, RIMS3, UACA, COL14A1, GASK1A, CA8, MATN2, PGR, ABTB3, SH3GL2, IL15RA, SEMA3G, SFRP4, DAAM2, LARP6, EPB41L4B, NT5E, SMS, TNNT3, GALNT17, RADX, GRIA3, MYO5B, KCTD12, PABPC4, CGNL1, LOXL2, FZD2, SRGAP3, PARVB, NEGR1, MCM3, IFI6, NID2, CACNA1G, HMGCLL1, MPPED2, EPHA7, NFATC2, LRCH2, NRXN1, COTL1, APBB1IP, MEGF10, ADAMTS5, APOD, NTN4, PRKAR1B, CFAP299, FAM53B, NCAM1, HOPX, ARHGAP31, PIK3R1, SLC1A2, SLITRK6, INSYN2B, ARHGEF26, FAM171B, EPS8, CPXM2, RNF145, EPHB2, NELL2, GRIP1, RARRES1, CLDN10, PRRX1, PCDHB6, LSP1, BMPR1B, DOCK9, IQSEC1, ALDH3A1, GLT8D2, KCTD9, SIRAL2, NINJ2, SYNPR, ROR2, RBP4, PRDM1, ZNF521, DKK2, MAPK1IP1L, CXCL12, STMN3, MMP16, EFHC2, SPP2, BMP7, ADD3, AEBP1, CPE, GPC4, SLC6A2, TENM2, CREB5, SLC35F3, MID2, PLA2R1, S100A5, SLC22A17, CASK, KIF5C, AQP1, KLF12, BOC, COL23A1, ZFP36, ASPA, F11, NIBAN1, TENM3, ZNF423, PALMD, PTPRK, SERP2, MAP2, THSD4, FAIM, SLC44A1, WSCD2, MDGA1, CRABP2, UGCG, TNFAIP6, TRIQK, TMC6, KLK4, TPST1, PDGFRL, FHOD3, ABR, IGF2, HPSE2, ANXA7, LTBP1, FADS1, MECOM, LEF1, FCGRT, LGI2, NAV1, LUM, GABRE, SESN3, CALML4, MAN1A1, ADGRD1, TGFB2, OMD, KCP, IGF2R, TBC1D1, TYRO3, DOCK5, RASSF4, ATP9A, SLC38A5, SORCS2, RBP1, UCHL1, SLC24A2, ADRA2A, DNM1, EGFL6, QPCT, RAB31, RASSF8, SESTD1, GSN, PTGS1, SCARA5, TNFRSF18

Column: Table2.xlsx-CCBE1_adventitial_fibroblasts-List_of_differentially_expressed_genes_between_CCBE1_adventitial_fibroblasts_CL1_and_all_other_fibroblasts_CL2_generated_using_DESeq2
Genes (984): PDGFRB, ARHGEF12, NLK, DIP2A, E2F7, GPR176, SNX25, GAREM1, PCCA, ROBO1, ANOS1, PBX3, ARHGAP44, PRKDC, APAF1, ZNF35, ZNF827, TEX10, C7, DUSP22, TENT2, MKLN1, RFX3, IL7, TMEM232, TTL, PTCH1, PXYLP1, CEP112, PTPRM, RBBP8, NEO1, AFG2A, AP3S1, ALMS1, PDS5B, TAB2, ADGRL2, SLC12A6, NR6A1, CCDC171, AKT3, ENPP1, CEP192, RHBDD1, LRMDA, TSHZ3, SOX13, SETDB2, HLF, GALNT10, FARS2, PELI2, PIK3R5, ARHGEF3, SYNJ2, DEPTOR, WWOX, TTC7B, MAST2, SERINC5, HECTD2, VWA8, SHROOM4, FOXP1, UBE2H, SOX5, HS3ST3A1, WDR11, PRKCE, ASXL1, SGK1, TNRC6C, SUGCT, PRMT3, LHFPL6, SOAT1, BAZ2B, STX6, GLIS3, SNX29, IL1RAP, STXBP6, ERBIN, L3MBTL3, NFIB, ZNF609, CDIN1, ANK2, CCDC15, EPHB1, TACC2, SDK1, CASD1, SEMA5A, STK3, PARD3B, GAB2, NCOA3, NOVA1, ELP4, TNRC6A, EHBP1, KLF12, NHSL1, GSK3B, GIGYF2, CADM2, CDK19, ACVR2A, MDN1, MFHAS1, CDK6, MAP3K1, AMOTL1, SETD3, TRPC1, RAB3B, ATG10, CDC7, GPR107, ZNF606, NBEA, CCDC18, SEMA6D, TMEM161B, ZNF608, ATP9B, ARMH3, ZCWPW2, SPIDR, AGO2, PTEN, GLI2, RAI14, FRYL, DENND2B, ZMAT3, PPP3CB, LRCH2, CDYL, SCFD2, FUBP3, AKAP10, NAA35, PTPN3, FTO, ATG2B, TRIM33, XPR1, INO80, PABIR2, RNF24, TRIP12, TRIQK, NF2, TFCP2, ST6GALNAC5, ESCO1, SH3RF3, BNC2, METAP1D, SLC10A7, WDTC1, ATF6, SETBP1, SEC24D, TBCK, ANGPT4, DIAPH2, FAT4, RGS12, ARHGAP26, CYTH3, ENTPD1, PTK7, B3GALNT2, ADAMTS12, FBXW4, ZNRF1, PGM5, SGK3, RUFY3, USP49, MEGF10, CSTF3, CCDC150, ZFP62, CLIP1, RABGAP1L, BLTP1, ATP10D, PIBF1, TUBGCP3, SMAD3, ARB2A, TRABD2B, SCAF8, NR3C2, HMCN1, FBXL17, RGL1, PLD1, XRCC5, PKNOX2, TCF7L1, SLC8A1, FBXO21, PRDM6, MAP4, FSTL4, KIF16B, SUSD6, PDE1A, DEPDC5, WDFY3, PLCL1, BCAS3, MEI1, GAB1, BMP2K, PAN3, IL1R1, RYR3, ATXN7, AHCYL2, CREBBP, MARCHF5, NKTR, STXBP5, ADCY5, FCHO2, MEIS1, HIVEP1, ATP11A, ZNF280C, MTOR, SLC35D4, HDAC8, SLC25A26, SYNJ1, NFX1, PIP4K2A, MID1, DNMT3A, SH3KBP1, TBCEL, CPLANE1, ZFPM2, EXOC6B, QTMAN, CRPPA, PLCL2, EBF1, CLEC16A, NEK7, CBFB, TRIO, NDFIP2, CTTNBP2, TTC13, DISC1, KDM2B, PTBP3, LYST, KCTD16, SYNE3, SLC9A9, CECR2, ITPKB, PCNX1, FAM120A, SRGAP3, MAP3K4, VPS13B, ABLIM1, ITPK1, ZNF81, CNTRL, ABCA1, MTMR3, FBXO42, HMGCLL1, ITPR2, SPRYD7, CRADD, GSR, ARHGEF9, UQCC1, STIM1, NIPBL, APPBP2, LRRC58, C9orf153, DPP6, REPS2, DDR2, PHLPP1, EPG5, ELOVL5, ROR2, PPARG, CASK, KIAA1217, GPHN, LRRK2, PHTF1, GLRB, KDM7A, CACNA1C, GMDS, UBE4B, RCBTB2, LRCH1, STXBP4, SGPL1, CARMIL1, SLC2A12, SCARA5, RALY, LPAR1, POLR3B, ROBO2, JMJD1C, PRKD1, ZNF280D, EPB41L2, GTF2E2, WNK3, TCF4, PRIM2, PRR16, PRKAG2, PER2, RNF38, TPGS2, HDAC4, TOX, PTPN4, AUTS2, ARID1B, MYO9A, TRIM44, ST8SIA1, PTK2, AMMECR1, PALM2AKAP2, IL1R2, ITGB5, ELF1, KCNK2, EYA4, RIN3, EZH2, TRMT9B, MYCBP2, TGFBR3, TADA1, UBN2, CAMSAP2, CCSER1, SNAP23, FRY, PIK3C2B, MCCC2, MAP3K13, RAPGEF4, PHACTR1, MVB12B, SMYD3, COL21A1, MTMR1, MED13, CNNM2, ETV6, PDE4B, SWT1, ZNF292, SH3PXD2B, BCLAF3, VPS13A, SPAG16, MGMT, LCA5, NRXN3, FLI1, GRID2, STX18, ERN1, NCOR2, ENOX1, LIFR, ANKS1B, TBC1D12, MCC, SGIP1, TSPAN9, PHKB, COL5A1, TLE4, ZNF516, LAMA1, ZNF630, SLC25A27, MTMR10, MARCHF6, CPSF7, DOCK5, BCL2L11, UBE3C, KCNT2, VPS53, BRWD1, SPPL3, FAM168A, TMEM245, MYO18A, FNIP1, AHCTF1, ICE2, KLF7, UBR3, TSHZ2, STON2, TOP2B, FOXJ3, PUM2, DNMBP, YTHDC1, SH3RF1, ARHGAP6, MEIS2, FGF10, NAV1, TMEM164, TRPC4AP, SLC22A15, NF1, ARHGEF11, BICC1, ISM1, DAPK1, YLPM1, PAM, GHR, VPS41, HECW2, RARB, ARL6IP6, CHD6, EFNA5, SLC39A9, MINDY3, ROR1, DISP1, PACS1, TSC22D2, TNKS2, HEATR1, WDR35, EMSY, ZFYVE1, TRPS1, TMEM135, PDZD2, SHROOM2, PANX1, MLLT3, OXR1, ARHGAP32, CHSY3, CBLB, NCALD, KDM2A, CPEB3, PLXDC2, VRK2, LCLAT1, DENND1A, ADAM12, DOCK9, CLCN5, KIAA1328, ID1, WWP2, DIS3L2, MCCC1, ANKS1A, SBF2, RBM33, ZFHX3, SYNE1, KMT2C, PSPC1, CDK14, MEMO1, CEP128, DENND1B, BMAL2, ZBTB49, USP12, GNA14, RBM26, MAGI3, RAPGEF2, PLEKHA5, PDZRN3, LONRF3, FRMD4B, TRAK1, ANTXR1, RNF150, PIAS2, HACE1, SNX30, POU2F1, MAP2K4, NUP214, PDE7A, BIRC6, UGCG, FAM193A, ZC3H12B, NPAS2, SUPT3H, THSD7B, UVRAG, MAP2K5, RAI1, DLGAP2, FBXL7, OSBPL10, LMLN, DAAM2, CABLES1, LRBA, XRCC4, DOCK4, DENND2A, PACRG, NRF1, TTC28, RCAN2, APBB2, BRD10, R3HDM2, RNF157, WDR70, LURAP1L, CNST, MGAT5, FAM13B, ARFGEF1, WDR7, KANSL1, FANCD2, PDSS2, AMBRA1, MAN1C1, MBD2, NAV2, UST, FMN2, CDK8, RAD51B, FOCAD, MAMLD1, KIAA0319L, CDKAL1, ZNF652, DYRK1A, ABCC4, MPDZ, MRTFB, PID1, ASAP2, FBXL20, MN1, CTNNA3, CNOT6, TULP4, RMND5A, SNTB1, VSTM4, EEFSEC, SMG6, NSD1, LAMA2, PARP11, LPP, SEC22A, CEP152, ABCB7, MECOM, IL16, HTR1F, PRDM10, ACACA, WBP1L, MAML2, RALGPS2, TRRAP, RBMS1, PRKD3, CEMIP2, LDLRAD3, MAPKAP1, ZMYM2, EFCAB7, PPP6R3, PHF14, RBFOX1, ANKFY1, EPS8, NTN1, GXYLT2, ZNF346, SENP6, LAMC1, USP32, SCAPER, KCTD3, CC2D2A, DLG2, TRAPPC9, NET1, KDR, PIK3C3, CDON, KANSL1L, CNOT9, PLEKHM3, AP3B1, THRB, RALGAPA2, GRIA1, KATNAL1, ANAPC1, KIRREL3, CDK13, SPRED2, SETD5, DIP2B, CCDC138, TRERF1, AAGAB, SENP7, ZMAT4, ARHGEF10L, EPB41L5, NLGN1, KSR1, DIP2C, INSYN2B, STK39, COL4A5, CCDC149, PBX1, NOD1, ZNF532, METTL8, NR2C1, INTS8, EPHA7, TTBK2, KDM4C, SHLD2, KIAA1671, ZNF236, PATJ, ITGB3BP, THADA, ATG5, RBMS3, HTT, ADGRA2, MED14, STARD9, FARP1, SSBP2, SUFU, PDE4D, TBC1D19, FOXK1, PCDH7, ANKRD17, NHS, GNA12, LRIG1, NXN, ENPP2, NIPAL2, STAG1, KIF3C, TANC2, AOPEP, SLCO3A1, PDE8A, FMNL2, TRPM7, CRAMP1, BTRC, TENM4, PIGN, ARHGAP21, DIAPH1, IFT56, CEPT1, ZNF507, DOCK1, SMURF2, ADAMTS2, ZNF710, COL6A6, FHIP1A, NNT, FREM2, MARCHF8, CPSF6, FANCC, CAMKMT, WWC2, SLC4A4, CCNY, GNAQ, ZEB1, UCK2, ATP11B, LNX2, PHF21A, FOXO1, IPO8, ADCY9, ZNF407, PKP4, PSD3, ZNF618, AGPAT4, GLDN, TEC, TBC1D8B, HLCS, ZDHHC15, SP140, UNC5C, PARD3, COP1, FER, ACVR1, SDCCAG8, RNGTT, PTPRU, SFMBT2, ST7L, MON2, NFXL1, CASP3, CRISPLD2, LCOR, VPS54, ABLIM3, USP54, TCF7L2, OPHN1, TTC39B, AGO3, DENND4C, SCEL, USP31, ATG13, CCDC148, TET2, BRAF, DOCK11, CASC3, SMG7, NFIA, SLC11A2, IKZF2, BMPR2, CACNA1G, ATXN7L1, PTPRK, MOB1B, CMSS1, RNF217, SND1, RNF169, SHQ1, PTPN13, ATP9A, RBFOX2, EP300, ANKRD10, KDM6A, RANBP17, ORC5, EXT1, LRRK1, RBMS2, PARVA, ENOX2, CELF1, UTRN, BTBD9, RALGAPA1, FBXW7, MLLT10, CLASP2, ZYG11B, USP3, ATRN, TRIM36, ZNF277, BBS9, GLIS1, IKBKB, AGTPBP1, SCAI, DNAJC13, COL27A1, PTBP2, FBXO10, MED27, PPP3CC, SRD5A3, TLK1, LMBR1, BRWD3, PLEKHG1, IGF1R, HS6ST2, BTBD10, PER3, ZNF521, EIF4G3, TBC1D32, CEP170, RBL1, IPO11, TRAPPC8, NCKAP1, NCOA1, TIAM2, NINL, RTTN, KAT6B, CLYBL, PKN2, RAB3GAP2, CDC42BPA, UIMC1, HIVEP2, XYLT1, TARBP1, SUDS3, TNKS, NCK2, CNOT1, ARHGAP22, CEP57L1, PTPN12, CADM1, VPS13D, ZDHHC14, CACHD1, RORA, PTPRG, GATB, MMP16, GSAP, ARMCX5, TMEM117, MCPH1, SOBP, ITGA9, CLMN, FAT1, HDX, HERC1, CACNB2, ADAMTSL3, UBA3, WDR59, MAGI2, ARAP1, ATG7, MID2, ITPR1, JARID2, DZIP3, AURKB, MIB1, FBXW8, SLMAP, APLF, RABGAP1, NAALADL2, LARGE1, SOS1, CACNA2D1, RIC8B, PYGO1, ERMP1, FMN1, FAF1, DCLK2, UBE2R2, R3HCC1L, RPRD1A, KAT2B, KIAA0825, PHKA1, GRIN2A, ATP8B1, MTBP, SGCD, URB1, DPYSL3, RPS6KC1, MAP4K4, WDR76, SMAD5, RAVER2, WDR27, ARID2, FIG4, NALCN, NEDD4, EXOC4, CCBE1, GPD2, RAF1, N4BP2, ARL15, PGAP1, MED13L, KLHDC10, TBL1XR1, PPP3CA, DOCK7, DMD, NCKAP5, DCLK1, TCF12, PCDH9, TBC1D4, RAPGEF1, SLC12A2, ZNF592, SGMS1, PDE10A, KANSL3, ZFAND3, JADE3, TNXB, ARMC9, PAPSS2, JAM3, UBE2E2, LARP4B, GNE, AEBP2, KCTD9, PTPN14, RFX7, NHSL2, PIAS1, NCOA2, CRTC3, LRP6, TTLL11, LMAN2L, TBX4, PDE1C, FNDC3B, ZDHHC17, SLC25A21, ERC1, ITGB8, HERC3, TBC1D5, TOM1L2, PHC3
